Paper: PMC4227502
Gene lists read by software from the paper's tables and supplementary files (Rummagene). Names were converted to human gene symbols, whatever the organism studied; row order is not kept.

Column: v1.xml-Table_1-Gene
Genes (10): STX11 XIAP LYST PRF1 SH2D1A AP3B1 STXBP2 UNC13D RAB27A ITK
